Paper: PMC8307014
Source: Rummagene, which extracts columns of genes from supplementary tables. Genes are given as human symbols even where the study used another organism, and not in the table's order.

Column: metabolites-11-00459.nxml--Gene
Caption: preferentially associated with the Lp(a) of controls: beta-2-glycoprotein 1 (β2GPI), IGHM, IGKV2D-30, and JCHAIN;IGJ (**Table 2**)  List of proteins found to be differentially associated between Lp(a) of subjects with aortic stenosis compared to healthy participantsLCATNCAM1VASNβ2GPIPON3SERPING1LAMP2IGHMIGKV2D-30MCAMMADCAM1CHL1JCHAIN;IGJ
Genes (9): PON3, LCAT, NCAM1, SERPING1, MCAM, VASN, MADCAM1, LAMP2, CHL1
